Gene lists read by software from the paper's tables and supplementary files (Rummagene). Names were converted to human gene symbols, whatever the organism studied; row order is not kept.

Genes (817): ABCC9 ABCF2 ACACB ACAD10 ACAD9 ACBD3 ACE ACIN1 ACTA1 ACTG1 ACTL7B ACTR8 ADAM2 ADAMTS13 ADH1C ADH6 ADIPOR1 ADM ADRA1A ADSL AGA AGAP2 AGXT2 AKR1A1 AKR1E2 ALOX12 ALOX5AP ALX1 ANAPC4 ANGPTL3 ANK2 ANKHD1-EIF4EBP3 ANKLE1 ANKRD30BL ANKRD36 ANKRD6 ANKRD61 ANKS3 ANXA2R AP1M2 AP2M1 AP3M2 APBB1IP APOBEC1 APOL5 APOM ARHGAP17 ARMH4 ARRDC5 ARSI ASCL3 ASPRV1 ATG14 ATOH1 ATP10B ATP2B4 ATP9B ATXN7L3 AVIL B4GALNT2 B4GALT7 BABAM2 BAK1 BAP1 BARHL1 BCL2L10 BCL6 BCL6B BCL7B BDNF BNC2 BNIP1 BOC BORCS8-MEF2B BPTF BRAP BRK1 BTNL8 C12orf76 C19orf18 C1QTNF7 C1S C4BPA C5AR2 C9orf57 CAMSAP3 CAMTA1 CAPN11 CAPZA3 CARM1 CASP10 CASP8 CATSPERB CATSPERH CATSPERZ CC2D1B CCDC122 CCDC174 CCDC190 CCDC91 CCL28 CCN6 CCNL2 CCNY CD14 CD37 CDAN1 CDH7 CDKN3 CELSR3 CEP89 CEP97 CERK CERKL CES3 CFAP20DC CFHR2 CHAT CHFR CHID1 CHODL CINP CLASRP CLCA1 CLDN11 CLDN18 CLDN22 CLDN5 CLDN7 CLEC2A CLIC5 CLIC6 CLIP1 CLPS CLPSL1 CLPTM1L CLSTN3 CNMD CNN2 CNOT3 CNR1 COL12A1 COL24A1 COL2A1 COL6A3 COPS5 COPS7B COQ9 CORO6 COX7B2 COXFA4L2 CPAP CPSF1 CPT1C CR2 CRB3 CREM CRMP1 CRYGD CRYZL1 CTAGE1 CTDSP1 CTF1 CTPS1 CTSV CUL4A CUL7 CUZD1 CWF19L1 CWF19L2 CXCL12 CYB5A CYP11A1 CYP1B1 CYP26B1 CYP2D6 CYP4B1 CYREN DBNL DBX1 DCLRE1C DDAH2 DDX11 DDX19A DEFA4 DEMA1 DHX15 DHX33 DHX40 DHX9 DLC1 DMRT1 DNAAF10 DNAH3 DNAJB7 DNAJC15 DNAJC16 DNAJC22 DNMT1 DOCK7 DPEP2 DQX1 DSP DUS1L DUSP10 DVL2 DVL3 DYNC2I1 EBLN1 EDC4 EFNA3 EFNB2 EIF3A EIF3B EIF3D EIF3E EIF3L ELAC2 ELL3 ELMO2 EMC1 EME1 ENTPD4 EOMES EPB41L5 ERCC3 ERG ERGIC1 ERLN ERVV-1 ESR1 ESR2 ESRRG ETF1 EXOSC9 FAM107B FAM13A FAM149B1 FAM170B FAM186A FAM209A FAM209B FAM53B FASTKD4 FAT2 FAT4 FBF1 FBN3 FBRS FBXL5 FBXO10 FBXO42 FBXW9 FCGBP FCHSD1 FCRL1 FDXR FGF12 FIS1 FKBP15 FLAD1 FN1 FOXB1 FOXI2 FRMD4A FRZB FUS FUT5 FZD10 FZD7 GAD2 GARIN4 GARIN5A GATA3 GBA2 GBX2 GCFC2 GCM2 GCSAML GDA GDNF GFI1 GHITM GJB2 GK2 GLB1L GMPPA GNA14 GNAT3 GNGT1 GNLY GON4L GPBP1L1 GPR141 GPR35 GPR62 GPRC5B GRB7 GRM6 GSKIP GSX2 GTF2F1 GTSE1 H1-0 H1-3 H1-5 H2AC16 H2BC10 H2BC13 H2BC3 H2BC9 H3C10 H3C3 H3C6 H3C7 H3C8 H4C13 HAUS6 HECTD3 HERC2 HES3 HEXD HMGA2 HNF4G HNRNPF HNRNPL HNRNPM HORMAD1 HOXB1 HOXB2 HOXB3 HOXB5 HOXD1 HOXD3 HOXD4 HRAS HS3ST3B1 HSPA2 HTR1B HTR3D HTR3E HYDIN IARS1 IFNL4 IFT140 IK IL12RB2 IL18RAP IL23R IL31RA IL37 IL5RA INPP5J INSL4 IPO13 IPO4 IQCF3 IQCF5 IRF4 ISL1 ITGA2B ITIH4 IZUMO2 JRK KCTD1 KDM2B KDM4C KDM8 KIDINS220 KIF23 KLF2 KLHDC3 KLHDC4 KLHL18 KPNA7 KPNB1 KRT16 KRT34 KRT36 KRTAP19-5 KRTAP19-6 KRTAP20-3 KRTAP4-6 KRTAP9-2 LACC1 LAIR2 LAMP5 LARS1 LEF1 LEUTX LHX6 LHX8 LHX9 LIN37 LIPF LMO7 LMX1A LOXHD1 LPCAT3 LRBA LRRC56 LSM12 LTB4R LTV1 LVRN LY6G5B LY6G6C MAB21L2 MACROD2 MAK MAL MANSC1 MARF1 MAU2 MCM9 MDFI MEIOSIN MEOX2 MET METTL3 MFF MFSD2B MGA MGAM MISFA MLANA MMP1 MN1 MON2 MPIG6B MROH8 MRPL36 MRPS16 MRRF MRTFB MSH4 MT1HL1 MTA3 MTG1 MTMR14 MTMR7 MTUS2 MYADM MYG1 MYH13 NAA11 NACA2 NADK NAPSA NAT1 NBPF15 NBR1 NCSTN NDE1 NDST2 NDUFS3 NDUFS6 NEB NETO2 NEUROD1 NEUROG3 NINL NIPBL NKAIN2 NKX1-2 NKX2-1 NKX2-5 NKX2-6 NLRC3 NLRP2 NLRP3 NLRP7 NOP53 NR1I3 NR4A1 NR5A2 NREP NRIP3 NRN1 NRXN3 NUP107 NUTM1 NXPE2 OCIAD1 ODAD3 OLIG2 OOSP2 OR10G4 OR13C8 OR1S1 OR2AE1 OR2C3 OR2G2 OR2G3 OR2Y1 OR52I1 OR5A2 OR6C6 OR6C75 OR6F1 OR8H1 OR9A4 ORM2 OTP OTX1 PAFAH1B1 PALLD PARP14 PARPBP PAX6 PBRM1 PCBP3 PCCB PCDHGC4 PCIF1 PDCD1LG2 PDE6C PDGFA PDGFRA PDPR PGK2 PGR PHAF1 PHF10 PHF2 PHOX2B PIGR PIK3CD PITX2 PKLR PLA2G4F PLCZ1 PLD3 PLEKHG5 PLIN4 PLXNB2 PMM2 PMPCA PMPCB PMS1 PMS2 PNLDC1 POLH POPDC2 POU4F2 PPBP PPEF2 PPIE PPP1R12A PPP2R1A PPP2R5D PRDM12 PRDM13 PRDM8 PRKACA PRLR PRMT8 PROCA1 PRPF40B PRPH PRSS55 PSCA PSMD2 PTCD3 PTCRA PTGER4 PTPMT1 PTPRB PTTG1IP QARS1 RAB11FIP1 RAB34 RAD54L2 RALGDS RASSF1 RBAK RBM22 RBM39 RELA RET RGS20 RHBDL2 RIOK1 RIPK4 RMDN2 RMND5B RNASE11 RNASE12 RNF151 RNF167 RNF17 RNF19A ROPN1B RPGRIP1 RPL10A RPP25 RRP1 RSPO2 RUNX2 RYR2 S1PR5 SACS SAMD11 SAMM50 SART3 SCGB3A1 SCIMP SCP2D1 SDR42E1 SEC13 SEC16A SELE SELENOM SEPTIN10 SERPINB3 SERPINB4 SERPINB7 SFMBT2 SFRP2 SFXN5 SHANK1 SHISA7 SHMT1 SHOX2 SIM1 SIX6 SKOR1 SLC13A5 SLC16A11 SLC18A3 SLC25A10 SLC25A26 SLC25A52 SLC2A9 SLC30A5 SLC35E2B SLC35G2 SLC3A1 SLC6A16 SLC6A20 SLC6A4 SLTM SLU7 SMCO1 SMG1 SMG8 SMPD4 SMYD3 SMYD4 SNAPC5 SNIP1 SNRNP200 SNRPC SOWAHC SOX14 SOX17 SP8 SP9 SPATA31G1 SPIRE1 SPRR2A SPTBN1 SRSF5 ST7L STAG3 STATH STEAP2 STXBP2 SULT2A1 SUN3 SUPT5H SVOPL SYCP2L SYNE1 SYNPO2L SYTL1 TACC2 TADA3 TAF6 TAFA4 TARP TAS2R31 TAS2R8 TBC1D26 TBC1D8 TBR1 TBX1 TBX20 TBXT TCEA3 TCP10L TEAD3 TEP1 TEPSIN TEX101 TGFBR3L THADA THOC5 THOP1 THSD7B TIMMDC1 TJAP1 TM4SF19 TMC5 TMCO6 TMED1 TMEM150B TMEM17 TMEM186 TMEM200B TMEM207 TMEM59 TMEM89 TMPRSS12 TNFAIP6 TNFRSF17 TNFRSF9 TNFSF14 TOP3B TP73 TPCN2 TRABD2A TRAPPC10 TRAPPC9 TRH TRIL TRIM43B TRIML2 TRMT1 TRMT44 TRPV6 TSPYL5 TSSK2 TTC3 TTLL5 TTN TTPAL TUBG2 TUBGCP5 TUSC3 TVP23C TVP23C-CDRT4 TXN2 TXNRD1 TYW1 UBA6 UBAP2 UBE2J2 UBN2 UBQLNL UBR4 UGT1A10 UGT1A3 UGT1A6 ULBP1 UQCRC2 UQCRHL USHBP1 USP19 USP30 USP36 UTP14C VARS1 VHLL VMO1 VPS25 VSX1 VSX2 WFDC2 WFS1 WIPI2 WNK4 WNT16 WNT7B WRAP73 WTAP WWTR1 XPNPEP3 YARS1 YJU2 YY1AP1 ZBTB44 ZC2HC1B ZC3H13 ZC3H14 ZFP14 ZFP64 ZIC1 ZIC4 ZKSCAN5 ZMYM2 ZNF114 ZNF142 ZNF213 ZNF24 ZNF257 ZNF317 ZNF320 ZNF33A ZNF492 ZNF552 ZNF561 ZNF586 ZNF655 ZNF7 ZNF705A ZNF732 ZNF789 ZNF821 ZNF839 ZP2 ZPBP2 ZSCAN18 ZSCAN22 ZSCAN32 ZSWIM8 ZZEF1
Column: vdae023_suppl_supplementary_table_s4.xlsx-Sheet1-DIPG-873

Genes (786): AADAC ABCA13 ABCC4 ACIN1 ACSL1 ACSM4 ADAD1 ADAM2 ADAM20 ADAM29 ADAM7 ADAMDEC1 ADAMTS13 ADAMTS20 ADAMTS5 ADAMTSL1 ADCY8 ADCYAP1 ADGRF5 ADGRL4 ADH6 ADM ADRA1A ADSL AGA AGXT2 AKR1A1 AKR1C3 ALDH1A3 ALOX12 ALPK2 ALX1 AMBN AMY2B ANAPC4 ANGPT1 ANK2 ANKRD30BL ANKRD61 ANKUB1 ANXA2R AP1M2 AP1S3 AP3M2 APOBEC1 AQP10 ARHGAP17 ARHGAP19 ARHGAP44 ARHGDIB ARMH4 ARPC2 ARRDC4 ARRDC5 ARSI ARSJ ASB17 ATOH1 ATP10B ATP2A1 AXIN2 BACE1 BAG3 BARHL1 BARHL2 BCL6B BCR BDNF BMP4 BNC2 BNIP1 BOC BPTF BST2 BTNL8 C10orf67 C11orf87 C1RL C2 C3orf85 C4BPA C4BPB C8orf34 CABS1 CACUL1 CAPZA3 CASP10 CASP8 CATSPERZ CBLN4 CC2D1B CCDC190 CCDC85C CCL20 CCL28 CD14 CD151 CD163L1 CDC14C CDH19 CDKN2A CDKN3 CDX2 CELSR3 CEP104 CEP126 CERKL CES3 CFAP20DC CFHR1 CFHR5 CHAT CHD8 CHODL CHRNA3 CLASRP CLDN11 CLDN17 CLDN18 CLDN22 CLDN5 CLDN7 CLDN8 CLEC2A CLEC4C CLRN1 CLSTN3 CNTN4 COBLL1 COL12A1 COL21A1 COL24A1 COL4A4 COMT COPS7B COX7B2 COXFA4L2 CPAP CPNE8 CR2 CRB3 CRIPT CRMP1 CRYBA2 CRYGB CSNK2A3 CTAGE1 CUBN CUL7 CXCL6 CYB5R2 CYP11A1 CYP26B1 CYP2D6 CYP2E1 CYP4B1 CYSLTR2 DAO DAPP1 DBX1 DCHS2 DDAH2 DDC DDX19A DEFA4 DEFA6 DHRS2 DHRS9 DHX15 DIXDC1 DLEC1 DLX1 DLX6 DMRT1 DMRTA1 DMRTA2 DNAH12 DNAH6 DNAJB7 DNAJC22 DOCK5 DOCK8 DPPA2 DPPA3 DSC3 DSG1 DSG3 DSG4 DSP DUSP10 DUSP22 DYNC2I1 EDEM1 ELMO1 EMC1 EML2 ENTPD4 ENY2 EOMES EPB41L4B EPCAM EPHA6 EPN2 ERC2 ERG ERICH6 ERVV-1 ESR1 ESRRG EVA1B FABP5 FAM107B FAM13A FAM163A FAM209A FAM209B FAM81B FASTKD4 FAT4 FBXL13 FBXL5 FBXL8 FBXO10 FBXW9 FCGBP FERD3L FEZF1 FEZF2 FGF12 FLAD1 FLNC FLT3 FN1 FNDC1 FOXA1 FOXE1 FOXG1 FOXI2 FOXI3 FOXJ1 FOXL1 FRMD4A FRMD4B FTMT FUS FZD10 FZD2 FZD7 FZD8 GAD2 GALNTL6 GATA2 GATA6 GBA2 GBA3 GBP7 GCM2 GCNT2 GCSAML GDA GDF6 GFI1 GGN GIMAP7 GK2 GLB1L GNAT3 GNGT1 GON4L GPC6 GPR141 GPR37 GPR62 GPRC5B GRB7 GRIP1 GSDMC GTF2F1 GTF2H5 GUCA1C H1-3 H2AC1 H2AC16 H2BC1 H2BC13 H2BC14 H2BC3 H3C10 H3C12 H3C3 HAND2 HAVCR1 HBE1 HCN1 HDAC4 HDAC9 HES3 HES5 HHLA2 HMCN1 HMX3 HNRNPF HOXA1 HOXB3 HOXB4 HOXC4 HOXD1 HOXD3 HOXD4 HPS3 HPSE2 HRAS HS3ST3B1 HSF4 HSPA2 HTR1A HTR1B HTR3D HTR3E IER3 IFNL4 IFT80 IGSF5 IL17RD IL18RAP IL23R IL31RA IL37 IL5RA IMPG2 INPP4B INPP5J INSL4 IQCF1 IQCF5 ISL1 ISX ITGA1 ITPRID1 KALRN KCNC1 KCNG3 KCNJ15 KCNJ8 KCNS3 KCNV1 KDF1 KDM2A KDM4C KDM4E KDM8 KEL KIAA1217 KIDINS220 KIF2B KIF4B KIT KLF14 KLF2 KLF4 KNG1 KPNA7 KRT27 KRTAP15-1 KRTAP19-3 KRTAP19-5 KRTAP19-6 KRTAP20-3 KRTAP24-1 KRTAP26-1 KRTAP4-6 KRTAP6-2 KRTAP8-1 KRTAP9-2 KYNU LAIR1 LALBA LAMA1 LAMB1 LBX1 LBX2 LEAP2 LEUTX LHX6 LHX8 LHX9 LINGO2 LIPF LLGL2 LMO7 LOXHD1 LPCAT3 LRBA LRFN5 LRRC14B LRRC3B LRRC56 LRRC70 LSM12 LSR LTB4R LVRN LY86 LY9 LYZ MAB21L2 MAFB MAK MAN1C1 MDFI MEOX2 MET MGAM MGAT4D MGST1 MISFA MKX MLXIPL MMP1 MMP12 MMP26 MN1 MNX1 MORC1 MRPS16 MS4A15 MS4A3 MSR1 MTA3 MTFR1 MTMR14 MTMR9 MTUS2 MYH1 MYH13 NAA11 NACA2 NANOGNB NAT1 NBPF12 NDRG4 NDUFS6 NEBL NEK10 NELL1 NEURL4 NEUROD1 NEUROG1 NEUROG3 NFASC NFRKB NKAIN2 NKX2-2 NKX2-5 NKX2-6 NKX2-8 NLRP3 NLRP7 NOTO NRG1 NRG3 NRN1 NTF3 NUP210L NUTM1 NXPE2 NXPH2 OOSP2 OR10G2 OR10G4 OR11A1 OR11L1 OR12D2 OR13C3 OR13C8 OR13D1 OR2A12 OR2AE1 OR2AG2 OR2J2 OR2Y1 OR3A2 OR4D11 OR4D9 OR51B5 OR51D1 OR51E1 OR51E2 OR51I2 OR52A5 OR52B6 OR52N4 OR52N5 OR5A2 OR5K4 OR6C6 OR6C75 OR6M1 OR6N2 OR7G2 OR8B2 OR8B8 OR8H1 OR9A2 OR9A4 OSR2 OTOL1 OTP OTX1 P3H2 PABPC1L PABPC4L PARP14 PARVB PATE1 PAX6 PAX9 PCIF1 PDE11A PDE9A PDGFA PDPN PDPR PGK2 PHAF1 PHF12 PHF2 PHOX2B PIGF PITX2 PKLR PLCZ1 PLEC PLIN2 PMP22 PMS1 POLR2M POM121L12 PPBP PPDPFL PPEF2 PPIAL4G PPIE PPP1R14D PPP2R2A PPP2R5D PRDM12 PRDM8 PRG4 PRLR PROCA1 PROS1 PRPF40B PRPH PRR15 PRR27 PRSS37 PSG8 PSMB4 PTCRA PTGER4 PTPRB PTPRM PTPRQ PTTG1IP PUM2 RAB11FIP1 RAB34 RASEF RASGRP3 RBFOX1 RBM46 REG1A REG1B REG3A RFPL2 RFX4 RGMA RIMS1 RIPK4 RMND5B RNASE10 RNASE11 RNASE12 RNF148 RNF39 ROPN1B RPGRIP1 RPP25 RREB1 RTKN RUNX2 RUSF1 RYR2 S1PR4 SAMD11 SART3 SATB2 SCP2D1 SCRT1 SEC16A SEC23B SELE SELENOP SELP SERAC1 SERPINB3 SERPINB4 SERPINB7 SFMBT2 SH2D4B SH3D19 SHH SHISA2 SHISA3 SHISA7 SHMT1 SHOX2 SIAH3 SIM1 SIRT2 SIX1 SIX5 SIX6 SKAP2 SKOR1 SKOR2 SLAMF1 SLC14A1 SLC15A5 SLC17A2 SLC18A3 SLC22A24 SLC25A10 SLC27A6 SLC2A9 SLC3A1 SLC5A4 SLC6A16 SLC6A4 SLC9C2 SLCO1A2 SLCO1B3 SLCO6A1 SLU7 SMIM31 SND1 SOX14 SOX18 SP100 SP140L SP8 SP9 SPATA7 SPATS1 SPEF2 SPIC SPINK5 SPIRE1 SPRR2A SSH1 SSTR1 ST7L ST8SIA4 STARD13 STATH STEAP2 STK3 STRA6 STX19 SUB1 SULF1 SULT2A1 SUN3 SUPT5H SVIL SYCP2L SYTL1 TAF1L TAS2R40 TAS2R8 TAS2R9 TBR1 TBX20 TBX3 TBX5 TCF24 TCF7L2 TDO2 TDRD3 TEAD3 TEKT5 TENM2 TENM3 TES TET1 TEX101 TFAP2A TGFBR2 TGFBR3L THNSL2 THSD7B TIGD3 TIMD4 TIMM50 TIMMDC1 TM4SF19 TMC5 TMCO6 TMEM163 TMEM200B TMEM89 TMPRSS11A TMPRSS15 TMTC1 TNFAIP6 TNFAIP8 TNFRSF17 TNFRSF9 TOX2 TP53AIP1 TRABD2A TRADD TRHDE TRIL TRIM22 TRIM34 TRIM49 TRIM5 TRIM58 TRIM59 TRIML1 TRIML2 TRPM3 TRPV5 TRPV6 TTC22 TTN TUSC1 TVP23C TVP23C-CDRT4 TWIST1 TXNRD1 TYR UBQLNL UBR4 UGT1A10 UGT1A3 UGT1A6 UGT1A7 UGT3A1 UNC5D UQCRC2 USP33 UTP4 VARS2 VSTM2B VSX2 VWA2 VWA3B VWDE WFDC2 WNK4 WNT16 WNT7B WRAP73 WT1 WWTR1 XIRP2 XPNPEP3 YAP1 ZIC1 ZIC4 ZMYM2 ZNF114 ZNF215 ZNF33A ZNF385D ZNF407 ZNF445 ZNF492 ZNF562 ZNF705A ZNF732 ZSCAN10 ZSCAN32
Column: vdae023_suppl_supplementary_table_s4.xlsx-Sheet1-DIPG-874

Genes (804): ABCF2 ABCF3 ACACB ACAD10 ACAD9 ACBD3 ACSM1 ACSM4 ACTL7B ACTR8 ADA2 ADAM2 ADAMDEC1 ADAMTS13 ADAMTS5 ADAMTSL3 ADGRE2 ADGRF5 ADH6 ADIPOR1 ADM ADRA1A ADSL AGAP2 AGO1 AGXT2 AHCTF1 AKAP10 AKR1A1 ALOX12 ALPI ALX1 ANGPTL3 ANK2 ANKHD1-EIF4EBP3 ANKRD30BL ANKRD36 ANKRD6 ANKRD61 ANXA2R AP1M2 APBB1IP APOB APOBEC1 APOM ARHGAP17 ARHGAP25 ARHGEF10L ARHGEF2 ARHGEF4 ARMH4 ARRDC5 ATF3 ATIC ATOH1 ATP2A1 ATP2B4 ATP9B ATXN2L AVIL AXIN2 B4GALNT2 B4GALT7 BABAM2 BAK1 BANP BAP1 BARHL1 BARHL2 BBS1 BCL11A BCL7B BCLAF1 BFAR BNC1 BNC2 BNIP1 BOC BPTF BRD9 BRDT BTNL8 C12orf76 C17orf107 C17orf75 C1QL2 C1QTNF7 C1S C2 C2CD3 C4BPA C5AR2 C6 CABIN1 CALD1 CAPRIN2 CAPZA3 CARD8 CASP8 CATSPERH CC2D1B CCDC190 CCDC82 CCDC91 CCN6 CCNL2 CCNY CD22 CD37 CDC25C CDK5RAP2 CDKN3 CDON CDS2 CELSR3 CEP95 CERKL CES3 CFAP141 CFAP20DC CFHR2 CHD8 CHFR CHID1 CHMP7 CHODL CINP CIT CLCN7 CLDN18 CLIP1 CLPS CLPTM1L CNDP2 CNN2 CNOT3 COL24A1 COL6A3 COPS5 COPS6 COPZ2 CORO6 COX7B2 CPAP CPNE7 CPNE8 CPT1C CRACR2B CRB3 CRIP1 CRYBA2 CSNK1D CTPS1 CTTN CUL4A CUL7 CUL9 CWF19L1 CYP4B1 CYREN DAD1 DAPP1 DBX1 DCC DCHS2 DDR1 DDX11 DDX19A DDX55 DGCR8 DGUOK DHRS9 DHX15 DHX38 DHX9 DLG2 DLX1 DLX5 DLX6 DMRT1 DMRTA2 DMWD DNAH3 DNAJB7 DNALI1 DNASE1L2 DNMT1 DOCK7 DPEP2 DPPA2 DRC11 DRC9 DSG1 DSP DUSP22 DVL3 DYNC1H1 DYNC2I1 DYNLRB1 EDC4 EFNB2 EGR3 EIF2A EIF3A EIF3B EIF3D EIF3E EIF4G1 EIF5B ELAC2 ELP3 EMC1 EME1 EMX2 ENTPD4 ENY2 EOMES ERCC3 ERG ERGIC1 ERVV-1 ESAM ESR1 ESR2 ETF1 EVA1B EXOSC9 EZH1 FAM107B FAM120A FAM149B1 FAM170B FAM186A FAM193A FAM209A FAM209B FASTKD4 FAT4 FBF1 FBRS FBXL12 FBXW11 FBXW9 FCGBP FCHSD1 FCRL1 FERD3L FGF12 FKBP15 FLAD1 FLI1 FLNC FN1 FOXB1 FOXG1 FOXL1 FRMD4B FRZB FSTL1 FUS FUT5 FYRD1 FZD10 FZD2 GARIN4 GBA2 GCM2 GCNT1 GCNT2 GCSAML GFI1 GFRA1 GFRA2 GHITM GHRL GIMAP7 GJB2 GK2 GLB1L GNA12 GOLGA5 GON4L GP1BA GP5 GPBP1L1 GPM6A GPR183 GPR25 GPR65 GRAMD1A GRHL2 GRM6 GSDMB GSDMC GSX2 GTF2F1 GTF2H5 H2AC1 H2AC16 H2BC1 H3-4 HARS2 HAVCR1 HBE1 HDAC1 HECTD3 HEG1 HELT HES3 HES7 HIGD1B HK2 HNF4G HNRNPC HNRNPF HNRNPL HNRNPM HOOK1 HOXA1 HOXB3 HOXD1 HOXD3 HOXD4 HOXD8 HOXD9 HPSE2 HRAS HSF4 HSP90AB1 HSPA2 HTR3D IFNL4 IFT38 IGSF23 IGSF5 IK IL17RC IL18RAP IL23R IL31RA IMMT INSL4 INSYN2A IPO4 IQCF5 ISL1 IST1 ITGA2B ITGA7 ITIH2 ITIH4 ITPRID1 IVD JAK1 KAT14 KCNJ3 KDM1B KDM2B KDM8 KIDINS220 KIF4B KLF4 KLHDC3 KMT2E KPNA7 KRABD2 KRI1 KRT27 KRTAP19-6 KRTAP20-3 KRTAP24-1 KRTAP26-1 KRTAP4-6 KRTAP9-2 L1TD1 LAIR1 LAMB1 LAMP5 LARS1 LCP1 LEF1 LEUTX LHX1 LHX6 LHX8 LHX9 LIMS2 LIPF LMO7 LRBA LRRC39 LRRC56 LSM12 LTBP2 LVRN LY6G5B LY75 LY75-CD302 MAB21L2 MACROD2 MAK MARCHF8 MARF1 MARK3 MATCAP1 MBOAT4 MCTP1 MEIOSIN MEOX2 METTL3 MFF MGAM MGAT4D MIA3 MKX MMP26 MN1 MOGS MOXD1 MSH4 MSR1 MT1HL1 MTA3 MTG1 MTMR14 MTO1 MTUS2 MYB MYG1 MYH1 MYO1H N4BP2L2 NAA11 NACA2 NADK NAGPA NAPSA NAT1 NBPF12 NCKAP5L NCOA6 NDST2 NEB NETO2 NEUROD1 NEXN NFASC NFATC2IP NFIX NIBAN3 NIPBL NKAIN2 NKX2-5 NLRC3 NLRP3 NODAL NOP9 NPAT NPY NR1I3 NR3C2 NR5A2 NRN1 NUP188 NUTM1 NUTM2G NXPE2 OIT3 ONECUT1 OOSP2 OR13D1 OR2A12 OR2AE1 OR2Y1 OR3A2 OR4D9 OR51D1 OR51E2 OR51I2 OR52A5 OR52I1 OR52W1 OR6C75 OR6M1 OR8B2 OR9A4 OSR2 OTP OTX1 OXCT2 PABPC1L PALLD PAN2 PARP15 PARP6 PARPBP PAX6 PBRM1 PCBP2 PCCB PCIF1 PDCD1LG2 PDE6C PDGFRA PDPR PFKFB3 PGK2 PHF10 PHF2 PHOX2A PHOX2B PIGR PIK3AP1 PITPNM1 PITX2 PLCZ1 PLIN4 PLXNB1 PMPCB PMS1 PMS2 PNLDC1 PNPLA8 POFUT2 POLG2 POLH PON1 PON3 POU4F1 POU4F2 PPBP PPEF2 PPIE PPP1R12A PPP1R14D PPP1R3G PPP2R1A PPP2R2A PPP3R2 PPRC1 PRDM13 PRDM6 PRDM8 PRKACA PRKD3 PRLR PRPF40B PRPH PRR15 PRRC2B PRSS53 PRSS55 PTCD3 PTGER4 PTPRA PTPRB QTGAL QTRT2 RAB34 RBBP6 RBFOX1 RBM24 RBM39 RCN1 RELA RIOK1 RIPK4 RMND5B RNASE11 RNASE12 RNF167 RNF19A RNF213 RPGRIP1 RPN1 RPP25 RREB1 RRP1 RRP1B RUFY1 RUNX2 RUSF1 RYR2 SACK1A SACK1H SACS SAMD11 SAP130 SART3 SDHA SDR42E1 SELE SERPINA10 SERPINB3 SERPINB4 SERPINB7 SETD5 SFMBT2 SFXN5 SHH SHISA3 SHISA7 SHMT1 SIAH1 SIM1 SIRT1 SIRT2 SKAP2 SKOR1 SLC16A11 SLC25A52 SLC2A9 SLC30A5 SLC35E2B SLC3A1 SLC44A2 SLC47A1 SLC6A16 SLC6A20 SLC6A4 SLC7A2 SLC9C2 SLCO1A2 SLCO1B3 SLTM SMAP2 SMARCA4 SMCO1 SMYD3 SNF8 SNIP1 SNRNP200 SNUPN SOCS6 SOX10 SOX14 SOX17 SP140L SP8 SPACA7 SPATA21 SPATA31G1 SPATA7 SPIRE1 SPRR2A SPTBN1 SRR SRRM5 ST7L STAG3 STARD13 STK3 STXBP2 SULT2A1 SYCE2 SYCP2L SYNGR3 SYNPO2L SYT17 SYTL1 TACSTD2 TADA3 TAF6 TAFA4 TAOK1 TARM1 TARP TAS2R31 TBC1D26 TBL3 TBR1 TBX2 TBXT TCEA3 TCF4 TCP10L TEKT5 TENM3 TET1 TET2 TEX10 TEX101 TF TFAP2A TFAP2C THOC5 THOP1 THSD7B TLE4 TMCO6 TMED1 TMEM150B TMEM17 TMEM59 TMEM89 TMPRSS3 TNFAIP6 TNFRSF17 TNRC6A TOP3A TOX2 TOX4 TPCN2 TRAP1 TRIM33 TRIM43B TRIM58 TRIML2 TRMT1 TRMT44 TRPV1 TRPV5 TRPV6 TSPYL5 TSSK2 TTC17 TTC3 TTI2 TTLL5 TUBB2B TUBB3 TUBG2 TUBGCP5 TUSC3 TXNRD1 UBAC2 UBAP2 UBAP2L UBE2J2 UBN2 UBQLNL UBR4 UCN UGT1A10 UGT1A6 UQCRHL UROS USHBP1 USP19 USP30 USP33 USP42 USP8 UTP4 VHLL VPS25 VSTM1 WASHC2C WDFY4 WDR5 WDR55 WDR90 WDR91 WFDC2 WFS1 WNK4 WT1 WTAP WWTR1 XPNPEP3 YARS1 YTHDC1 YY1AP1 ZAN ZAR1 ZAR1L ZBTB18 ZC3H14 ZC3H18 ZFP14 ZGLP1 ZIC4 ZIC5 ZMYM2 ZNF117 ZNF142 ZNF202 ZNF213 ZNF217 ZNF24 ZNF286A ZNF320 ZNF382 ZNF407 ZNF43 ZNF445 ZNF534 ZNF562 ZNF586 ZNF638 ZNF655 ZNF667 ZNF678 ZNF7 ZNF705A ZNF732 ZNF778 ZNF821 ZP2 ZSCAN22 ZSCAN23 ZSCAN25 ZSCAN32 ZSWIM8
Column: vdae023_suppl_supplementary_table_s4.xlsx-Sheet1-DIPG-881

Genes (829): AASDH ABCC4 ABCF2 ABCF3 ACAD9 ACBD3 ACIN1 ADAM2 ADAMDEC1 ADAMTS13 ADAMTS5 ADGRF5 ADH6 ADM ADRA1A AGA AGXT2 AKAP10 AKR1A1 ALB ALOX12 ALX1 AMBRA1 AMN AMT AMY2A AMY2B ANGPTL3 ANK2 ANKRD30BL ANKRD6 ANKRD61 ANKS3 ANKUB1 AP1G2 AP2M1 APOBEC1 APOM APTX ARHGAP17 ARHGAP35 ARHGAP44 ARHGEF11 ARHGEF18 ARHGEF2 ARMH4 ARSI ASAH2 ATAD3B ATG14 ATG4B ATOH1 ATP10B ATP13A2 ATP2A2 ATXN2L B4GALT7 BAK1 BAP1 BARHL1 BAZ2A BCL2L12 BCL6 BCLAF1 BLTP3A BMP3 BMP4 BMPR1B BNC2 BNIP1 BOC BPTF BRAP BRD9 BRSK2 BSG C1QTNF7 C4BPA C4BPB C9orf57 CACNA1B CAMSAP3 CAPZA3 CARD8 CARM1 CASP10 CASP2 CATSPERH CATSPERZ CBX4 CC2D1B CCDC174 CCDC190 CCDC82 CCDC85C CCN6 CCNH CCNL2 CD14 CD44 CDKN3 CEBPA CELSR3 CEP95 CES3 CFAP141 CFAP20DC CHD8 CHMP7 CHODL CHST5 CIAPIN1 CINP CLASP1 CLDN11 CLDN17 CLDN8 CLEC14A CLEC4C CLIP1 CLK3 CLPTM1L CLSTN1 CNDP2 CNGA1 CNN2 CNOT10 CNR1 COL12A1 COL21A1 COL24A1 COL6A3 COP1 COPS7B COQ9 COX7B2 COXFA4L2 CPAP CPNE5 CPNE8 CPSF1 CPSF6 CR2 CRAMP1 CRB3 CRYBA2 CS CSNK1D CSNK2A2 CTAGE1 CTDSP1 CTDSP2 CTTN CUL4A CUL7 CUL9 CWF19L1 CXCL12 CXCR4 CYP26B1 CYP4B1 CYREN DAPP1 DBX1 DCAF1 DCC DCLRE1C DDN DDX11 DDX19A DDX42 DDX55 DEFA4 DGCR8 DHRS1 DHRS9 DHX15 DHX33 DHX38 DHX9 DLGAP4 DMRT1 DMRTA1 DMRTA2 DMTF1 DNAJB7 DNAJC22 DNASE1L2 DNMT1 DOCK5 DOCK7 DOCK8 DPEP2 DPPA2 DPYSL4 DRC9 DSG1 DSP DST DUS1L DUSP22 DVL2 DVL3 DYNC2I1 EFNA3 EFNA5 EGR3 EHMT2 EIF2A EIF2AK1 EIF3A EIF3D EIF3E EIF4ENIF1 ELP1 EME1 EML4 ENAH EPB41L4B ERCC3 ERG ESR1 ESRP2 ESRRG ETF1 FAM107B FAM149A FAM167A FAM193A FAM234A FAM81B FASTKD4 FAT4 FBF1 FBRS FBXL13 FBXL5 FBXO10 FBXO11 FBXO42 FBXW9 FCER1G FCGBP FERD3L FGF12 FKBP15 FLAD1 FNDC1 FOXG1 FOXI2 FOXL1 FRMD4B FUS FZD10 FZD2 FZD7 GALNT17 GARIN4 GBA2 GBP7 GCM2 GCNT1 GCNT2 GCSAML GDNF GFI1 GFRA2 GHITM GHRL GJB2 GK2 GLB1L GMPPA GNAT3 GNGT1 GOLGA2 GOLGA3 GON4L GPATCH1 GPR108 GPR35 GPR65 GREB1 GRHL2 GRM6 GSDMB H2AC1 H2AC16 H2BC1 H3-5 HAVCR1 HES3 HES7 HHLA2 HMGA2 HNRNPC HNRNPL HNRNPM HNRNPUL1 HOXA1 HOXA4 HOXD1 HOXD3 HPS3 HRAS HS3ST5 HSF4 HSP90AB1 HTR3D IARS1 IDO1 IDO2 IFNA1 IFNG IK IKBKB IL15 IL18RAP IL1RN IL22 IL23R IL31RA IL37 IL5RA ILDR1 INPP4B INPP5B INSL4 INSYN2A IPO11 IPO13 IQCF5 ITIH2 ITPR1 KARS1 KAT14 KCNA4 KCNG3 KCNJ3 KCNJ6 KCNN1 KDM2A KIAA1217 KIDINS220 KIF15 KIF23 KIF2B KLC1 KLF2 KLF4 KLHDC3 KLHDC4 KLHL18 KMT2E KPNA7 KRI1 KRT27 KRTAP19-3 KRTAP19-5 KRTAP19-6 KRTAP24-1 KRTAP26-1 KRTAP4-5 KRTAP6-2 KRTAP9-1 KRTAP9-2 KYNU LAMP5 LARS1 LAT LCP1 LEAP2 LEF1 LEUTX LHX8 LIN37 LINGO2 LIPF LMNTD1 LMO7 LOXHD1 LRBA LRRC3B LRRC56 LRRC70 LTB4R LTBP2 LTV1 LUC7L LVRN LY6G5B MAB21L2 MACF1 MANSC1 MANSC4 MARCHF8 MARF1 MARK4 MAU2 MBD1 MDFI MED23 MED25 MEGF8 MEOX2 MEPE METTL3 MFF MGA MISFA MKX MLANA MLXIP MMP1 MMP12 MMP13 MMP26 MN1 MPEG1 MPIG6B MPRIP MROH8 MRPL36 MRPS16 MRPS17 MSH2 MSR1 MT1HL1 MTA3 MTFR1 MTMR10 MTMR14 MTMR9 MTO1 MYB MYG1 MYH1 MYOCD MYZAP N4BP2L2 NAA11 NAA60 NACA2 NADK NAGPA NANOGNB NANS NAT1 NAT2 NBPF9 NCKAP5L NCOA5 NCOA6 NCSTN NDST2 NDUFS3 NDUFS6 NDUFV1 NEB NECAP2 NEK10 NETO2 NEUROG1 NFASC NFRKB NIPBL NKAIN2 NKX2-1 NKX2-6 NKX6-1 NKX6-2 NLRP3 NLRP7 NMRK2 NOL6 NOP9 NPC1 NPY NRN1 NRXN3 NSD1 NSD2 NUDCD1 NXPE2 OOSP2 OPRM1 OR10G4 OR10P1 OR11A1 OR1S1 OR2A12 OR2A7 OR2AG2 OR2K2 OR2Y1 OR4D9 OR52B6 OR52N5 OR8B8 OR9A4 OTOL1 OTP OTX1 P4HB PARP6 PAX6 PBRM1 PCBP2 PCCB PCDH8 PCED1B PCIF1 PDE6C PDGFA PDHA2 PDPN PDPR PFAS PGS1 PHAF1 PHC3 PHF12 PHF2 PHOX2A PHOX2B PHRF1 PHYKPL PIGR PISD PITX2 PKD2 PLA2G4F PLCZ1 PLD3 PLEC PLIN4 PLXNB1 PMPCA PMPCB PMS1 PMS2 PNLDC1 PNPLA8 POLA2 POLE2 POLH POU4F1 PPBP PPFIBP1 PPIE PPP1R12A PPP1R14D PPP2R1A PPP2R2A PPP2R5D PPP3R2 PPP6R3 PPT1 PRDM12 PRDM6 PRDM8 PRLR PRMT7 PRMT8 PROS1 PRPF40B PRR15 PRRC2B PRSS53 PSMB4 PTCD3 PTER PTGER4 PTK2 PTPMT1 PTPRB PTTG1IP PUM2 QTGAL QTRT2 RAB11FIP1 RAB8A RABGGTB RALGAPA2 RASSF2 RBBP5 RBM22 RBM39 RBM46 REG3A RELA REP15 RETSAT RFWD3 RGS20 RIOK1 RIPK4 RMND5B RNASE11 RNASE12 RNF10 RNF123 RNF167 RNF19A RNF43 ROPN1B RPE RPGRIP1 RPP25 RREB1 RRN3 RRP1 RUNX2 RUSF1 SAMD11 SAMSN1 SAP130 SART3 SDR42E1 SEC16A SELE SERPINA10 SERPINB13 SERPINB4 SERPINB7 SETD5 SF1 SFMBT2 SFRP2 SFXN5 SGMS2 SH3YL1 SHH SHISA7 SHMT1 SIM1 SIRT1 SIRT2 SKOR1 SLC14A2 SLC16A11 SLC25A10 SLC25A23 SLC2A9 SLC30A5 SLC35C1 SLC35E2B SLC35G3 SLC3A1 SLC44A2 SLC6A20 SLC7A13 SLC7A6 SLC9C2 SLCO1B3 SMARCA4 SMARCC1 SMOC2 SMPD4 SMYD3 SNAPC5 SNRNP200 SNRPC SOX14 SOX17 SOX18 SP140L SP5 SP8 SP9 SPART SPATA31D1 SPATA7 SPIC SPIRE1 SRCAP SRRM1 SRRM5 SS18L1 SSTR4 ST6GALNAC2 ST7L STAG3 STEAP2 STK3 SUN3 SUPT5H SYNGR3 SYNPO2L SYT17 SYT6 TADA3 TAF6 TAFA4 TARP TAS2R40 TAS2R8 TBR1 TBXT TDRD3 TEC TET1 TEX101 TFAP2A TFAP2B TFG TFIP11 TGFBR3 TGFBR3L THADA THOP1 THSD7B THUMPD1 TIMD4 TIMM50 TLX2 TMCO6 TMEM200B TMEM219 TMEM231 TMEM59 TMPRSS11A TMPRSS15 TNFSF14 TNRC6A TOLLIP TOX2 TRAP1 TRAPPC10 TRH TRIL TRIM22 TRIM43B TRIM5 TRIM58 TRIML1 TRIML2 TRMT1 TRMT44 TRPV1 TRPV6 TRRAP TSHZ2 TTC3 TTC34 TTI2 TTLL5 TTN TTPAL TUSC3 TVP23B UBE2J2 UBE2V2 UBQLNL UBR4 UCN UGT1A10 UGT1A3 UGT1A6 UGT1A7 ULBP1 UNC5D UQCRC2 UROS USP19 USP34 USP35 USP36 USP42 UTP4 VARS1 VASP VAX1 VMO1 VPS16 VPS25 VPS39 WDR82 WDR91 WFDC2 WIPI2 WNK4 WNT16 WNT2B WNT6 WT1 WTAP WWTR1 XPNPEP3 YARS1 YLPM1 YY1AP1 ZAR1 ZC3H13 ZC3H14 ZC3H18 ZFHX2 ZFP14 ZFP64 ZGLP1 ZIC1 ZIC4 ZMAT2 ZMYM2 ZNF117 ZNF142 ZNF202 ZNF213 ZNF24 ZNF273 ZNF320 ZNF335 ZNF410 ZNF562 ZNF575 ZNF611 ZNF638 ZNF655 ZNF667 ZNF7 ZNF766 ZNF778 ZNF821 ZSCAN22 ZSCAN23 ZSCAN25 ZSCAN32 ZSWIM8 ZZEF1
Column: vdae023_suppl_supplementary_table_s4.xlsx-Sheet1-DIPG-888

Genes (810): AADAC ABCC1 ABCF2 ABCG2 ACACA ACAD9 ACE ACIN1 ACTA1 ACTBL2 ACTG1 ACTL7B ACTR8 ADAM2 ADAMTS13 ADAMTS5 ADGRF5 ADIPOR1 ADM ADRA1A ADRB1 AFF3 AGA AGAP2 AGXT2 AIFM2 AKR1D1 AKR1E2 ALDH1A2 ALDH3A2 ALOX12 ALOX5AP ALX1 AMY2B ANAPC4 ANGPTL3 ANK3 ANKLE2 ANKRD10 ANKRD18A ANKRD36 ANKRD6 ANKRD61 ANXA2 ANXA2R AP1M2 AP3B2 API5 APLP2 APOBEC1 APOM ARFGEF1 ARHGAP17 ARHGAP44 ARHGEF11 ARHGEF18 ARHGEF33 ARK2C ARMH4 ARSJ ASPRV1 ATG14 ATG4B ATOH1 ATP2A1 ATP2B4 ATP6V0A1 AVIL BAK1 BANP BARHL1 BBOF1 BBS1 BLTP3A BMP3 BMP4 BNC1 BNC2 BOC BPTF BRDT BRWD1 C19orf18 C1QTNF7 C1S C2orf92 C4BPB C5orf22 C9orf57 CACNA1C CALD1 CAMKK2 CAMSAP3 CAMTA1 CAPN11 CAPRIN2 CARD8 CASP2 CASP8 CATSPERH CATSPERZ CBX4 CC2D1B CCDC122 CCDC125 CCDC82 CCDC91 CCL28 CCM2 CCN6 CCNL2 CCNY CD37 CDH3 CDK5RAP2 CDS2 CELSR3 CEP104 CFAP20DC CFAP52 CFHR2 CHD8 CHODL CHST5 CIAPIN1 CINP CLDN11 CLDN5 CLDN8 CLEC2A CLEC4C CLIC6 CLIP1 CLPS CLSTN3 CNDP2 CNN2 CNTROB COCH COL24A1 COL2A1 COLGALT1 COP1 COPS5 COQ8A COQ9 CORO6 COX7B2 COXFA4L2 CPAP CPT1C CR2 CSPP1 CTAGE1 CTDSP1 CUBN CUL4A CUL7 CUL9 CWC25 CXCL12 CXCR4 CYP11A1 CYP26B1 CYP2E1 CYREN D2HGDH DAZL DBNL DBX1 DCAF4L1 DCC DCLRE1C DDN DDR1 DDX11 DDX19A DDX42 DGCR8 DHRS9 DHX15 DHX33 DHX9 DIAPH1 DLX1 DLX5 DLX6 DNAH3 DNAJB7 DNAJC22 DNM2 DNMT1 DOCK7 DPEP2 DPEP3 DPP3 DPPA2 DPPA3 DPT DQX1 DRC9 DSC3 DSG1 DUSP10 DUSP22 DVL2 DYNC1H1 DYNC2I1 DYNLT5 ECT2 EDC4 EFCAB6 EFNA3 EFS EGR3 EIF2A EIF2AK2 EIF3A EIF3D EIF3E ELAC2 EMC1 EME1 ENC1 EOMES EPHX2 ERCC3 ERG ERMARD ERVV-1 ESR1 ESR2 ESRRG ETF1 ETV1 FAM149B1 FAM167A FAM170B FAM193B FAM209A FAM209B FAM20A FAM234A FASTKD4 FAT4 FBN3 FBXL13 FBXL5 FBXO46 FBXW11 FBXW9 FCAMR FCHSD1 FERD3L FGD6 FGF12 FKBP15 FLAD1 FOXB2 FOXD3 FOXI2 FOXL1 FRMD4A FRMD4B FRMPD2 FRZB FSD1 FUCA2 FYRD1 FZD10 FZD2 GALNT11 GARIN4 GARIN6 GBA2 GBP7 GBX2 GCFC2 GCM1 GCM2 GCNT1 GCNT2 GCNT7 GCSAML GDA GDNF GFI1 GGTLC1 GHITM GIGYF2 GIMAP7 GK2 GLB1L GNAT3 GON4L GPATCH2 GPBP1 GPM6A GPR141 GPR19 GPR25 GPR65 GPRC5C GRAMD1A GRIP1 GRM6 GSDMB GSX2 H2AC1 H2AC15 H2AC16 H2BC1 H2BC10 H2BC13 H2BC15 H2BC18 H2BC3 H2BC9 H3-4 H3C1 H3C10 H3C13 H3C3 H3C6 H3C7 H3C8 H4C1 HARS1 HARS2 HAVCR1 HCLS1 HEATR5B HES3 HES5 HES7 HEXB HEXD HMGA2 HNF4G HNRNPC HNRNPM HOXA1 HOXA5 HOXA7 HOXB3 HOXC5 HOXD3 HOXD4 HPS1 HRAS HS3ST3B1 HSF4 HSPA2 HSPG2 HTR3D ICA1L IDO2 IFNL4 IGF2BP3 IGLL1 IGSF5 IL16 IL22 IL23R IL2RA IL31RA IL37 IL5RA ILDR1 INSL4 INSRR INSYN2A IPO11 IPO13 IQGAP1 IRAG1 IRAK3 ITGA7 ITPRID1 IVD KAT14 KCNG3 KDM2B KDM4C KDM4E KDM8 KHDC3L KIAA0408 KIAA0825 KIAA1217 KIAA1328 KIDINS220 KIF23 KIF2B KLF4 KLHDC4 KNG1 KPNA7 KRABD3 KRI1 KRT82 KRTAP19-3 KRTAP19-5 KRTAP19-6 KRTAP24-1 KRTAP26-1 KRTAP6-2 KRTAP8-1 LACC1 LAMA1 LAMP5 LARS1 LAT LHX6 LINGO2 LOXHD1 LRBA LRRC56 LRRC70 LRRIQ4 LRSAM1 LTBP2 LTV1 LVRN LY6G5B LYAR LYG2 MAB21L2 MAFB MAL MAP3K7CL MAP3K9 MARCHF8 MARF1 MBD1 MBP MCTP1 MDFI MEOX2 METTL3 MGAM MGAT4A MGAT4D MIA3 MICB MISFA MLANA MMP1 MN1 MROH1 MROH8 MRPL36 MSH2 MSR1 MT1HL1 MTA3 MTCL3 MTFR1 MTG1 MTMR14 MTMR7 MTO1 MYB MYH13 MYOCD MYSM1 MYZAP NAA11 NAB2 NACA2 NADK NAGPA NANOGNB NAPSA NASP NAT1 NBAS NBPF12 NBPF15 NDUFS3 NDUFS6 NECAP2 NETO2 NEUROG1 NEXN NFATC2IP NFIX NHSL1 NIBAN3 NIPAL3 NIPBL NKAIN2 NKX2-5 NLRC3 NLRP2 NLRP3 NLRP7 NODAL NPM2 NR5A2 NRN1 NSD1 NTRK1 OR10G4 OR2A12 OR2AE1 OR2AG2 OR2K2 OR2Y1 OR4D9 OR6C75 OTP OTX1 PARPBP PARVB PASK PAX6 PBRM1 PCBP2 PCCB PCED1B PCIF1 PCLO PDE11A PDGFA PDGFRA PDPR PDZD2 PEG3 PFKL PHC3 PHF10 PHF2 PHOX2B PHYKPL PIGS PIP5K1A PITX2 PLCG1 PLCL2 PLD3 PLIN2 PLIN4 PMP22 PMPCA PMPCB PMS1 PMS2 PNLDC1 POC5 POLG2 POLH POM121 POM121C PON1 PON3 PPEF2 PPP1R12A PPP1R14D PPP1R16A PPP2R5D PPP6R3 PPRC1 PRAME PRDM13 PRDM8 PRH2 PRKCI PRKCZ PRLR PRMT7 PRMT8 PROCA1 PROS1 PRPH PRR15 PRSS53 PTCD3 PTK7 PTPMT1 PTPRA PUM2 QTGAL QTRT2 RAB11FIP1 RASSF10 RASSF2 RBAK RBFOX1 RBM17 RCAN3 RCN1 RDH13 REC114 RELA RFX4 RFX8 RIF1 RIOK1 RMDN2 RMND5B RNASE11 RNASE12 RNF10 RNF17 RNF19A RNLS RPGRIP1 RPP25 RREB1 RRP1 RUBCN RUNX3 RUSF1 RYR2 SAP130 SART3 SBNO1 SCGB3A1 SCIMP SCIN SELE SERPINA10 SERPINB13 SERPINB5 SETD5 SFRP2 SFXN5 SHISA7 SHMT1 SIM1 SLC14A2 SLC25A23 SLC25A26 SLC25A31 SLC25A52 SLC2A9 SLC30A5 SLC35G2 SLC3A1 SLC44A2 SLTM SMARCA4 SMIM14 SMO SMYD3 SNRNP200 SP8 SP9 SPATA31D1 SPATA31G1 SPATA45 SPATA7 SPHKAP SPIDR SPIRE1 SPMIP10 SRCAP ST7L STAG3 STEAP2 STX8 STYXL1 SUN1 SUN3 SUPT5H SYCP2L SYNPO2L SYTL1 TACSTD2 TADA3 TAF6 TANC2 TARP TAS2R14 TAS2R40 TAS2R43 TAS2R5 TBC1D26 TBC1D8 TBL3 TBR1 TBX20 TCEA3 TCP10L TEKT5 TEP1 TET1 TEX101 TFCP2 TFIP11 TGFBR3 TGFBR3L THADA THOC5 THOP1 THSD7B THUMPD1 TMC5 TMCO6 TMEM150B TMEM200B TMEM231 TMEM43 TMEM89 TMPRSS12 TNFRSF9 TNIP3 TOP3B TOP6BL TPM3 TPO TRABD2A TRAPPC10 TRAPPC9 TRERF1 TRH TRIL TRIM22 TRIML1 TRIML2 TRIP12 TRIP4 TRMT1 TRPV1 TRRAP TSHZ2 TSNAXIP1 TTLL5 TTN TTPAL TUBG2 TUBGCP5 TUSC3 TXNRD1 UBAC2 UBE2J2 UBR4 UBXN8 UGT1A10 UGT1A6 UGT1A7 ULBP3 UNC45A UNC5D UQCRHL UROS USP16 USP17L1 USP19 USP30 USP34 USP36 UTP14C UTP4 UTP6 VAMP4 VGLL2 VHLL VPS16 VPS39 WASHC2C WDFY4 WDR19 WDR90 WDR91 WFS1 WNT16 WTAP WWTR1 XPNPEP3 XRRA1 YARS1 YY1AP1 ZC2HC1B ZC3H14 ZC3H18 ZCWPW1 ZFP14 ZGLP1 ZIC1 ZIC4 ZMYM2 ZNF114 ZNF117 ZNF142 ZNF202 ZNF215 ZNF266 ZNF320 ZNF354C ZNF407 ZNF568 ZNF611 ZNF638 ZNF655 ZNF668 ZNF7 ZNF710 ZNF713 ZNF732 ZNF766 ZNF778 ZNF789 ZNF839 ZP2 ZSCAN23 ZSCAN25 ZSCAN32 ZZEF1
Column: vdae023_suppl_supplementary_table_s4.xlsx-Sheet1-DIPG-902

Paper: PMC10926944 (part 10 of 10)
